Paper: PMC8392779
Source: Rummagene, which extracts columns of genes from supplementary tables. Genes are given as human symbols even where the study used another organism, and not in the table's order.

Column: sj-xlsx-2-jcb-10.1177_0271678X211004307.xlsx-human_ECM_enriched-gene
Caption: sj-xlsx-2-jcb-10.1177_0271678X211004307 - Supplemental material for Global proteomic analysis of extracellular matrix in mouse and human brain highlights relevance to cerebrovascular disease  Click here for additional data file
Genes (2131): AAK1, AARS1, AARS2, AATF, ABCA2, ABCB1, ABCD3, ABCE1, ABCF1, ABCF3, ABHD6, ABI2, ABLIM1, ABLIM2, ABLIM3, ABR, ACAA2, ACACA, ACADM, ACADS, ACADSB, ACADVL, ACAT1, ACBD3, ACBD5, ACIN1, ACLY, ACO2, ACSBG1, ACSF2, ACSF3, ACSL3, ACSS1, ACTG1, ACTL6A, ACTN1, ACTN2, ACTN4, ACTR2, ACTR3, ACTR5, ADAP1, ADAR, ADARB1, ADCY5, ADD1, ADD2, ADD3, ADGRL3, ADIRF, ADNP, AFAP1L2, AFF4, AGAP2, AGAP3, AGFG1, AGGF1, AGK, AGL, AGPAT4, AGRN, AHCTF1, AHNAK, AHNAK2, AHSA1, AIMP1, AIP, AK1, AK4, AK5, AKAP12, AKAP8, AKAP8L, AKAP9, AKT1, AKT3, ALDH3A2, ALDH6A1, ALDOA, ALDOC, ALPL, ALYREF, ANAPC7, ANK1, ANK2, ANK3, ANKFY1, ANKMY2, ANKS1B, ANLN, ANP32E, ANXA1, ANXA2, ANXA5, ANXA6, ANXA7, AP1B1, AP2A1, AP2A2, AP2B1, AP2M1, AP3B2, AP3D1, APBB1, API5, APLP1, APP, APPL1, AQR, ARB2A, ARCN1, ARF1, ARF4, ARF6, ARFGAP1, ARFGAP2, ARFGEF2, ARFGEF3, ARFIP1, ARHGAP1, ARHGAP21, ARHGAP23, ARHGAP27, ARHGAP29, ARHGAP35, ARHGAP39, ARHGAP44, ARHGDIA, ARHGEF1, ARHGEF10, ARHGEF12, ARHGEF17, ARHGEF2, ARHGEF4, ARHGEF7, ARHGEF9, ARID4A, ARID4B, ARID5B, ARL2, ARL6IP4, ARL8B, ARMC6, ARNT2, ARPC1A, ASH2L, ASMTL, ASNS, ASPH, ATAD1, ATAD3A, ATAT1, ATF7IP, ATG2B, ATG3, ATL1, ATM, ATP1A1, ATP1A2, ATP1A3, ATP1B1, ATP2A2, ATP2B1, ATP2B3, ATP5F1A, ATP5F1B, ATP5F1C, ATP6V0A1, ATP6V1A, ATP6V1B2, ATP6V1C1, ATP8A1, ATP9A, ATRX, ATXN10, BACC1, BAG5, BAG6, BAIAP2, BANF1, BASP1, BAZ1B, BAZ2A, BBX, BCAM, BCAR1, BCAS1, BCAS2, BCAS3, BCKDHA, BCL11B, BCLAF1, BCR, BGN, BIN1, BIVM-ERCC5, BMS1, BOP1, BPTF, BRAF, BRD3, BRD7, BRD8, BRF1, BRSK1, BSN, BST2, BTAF1, BUB3, C1QBP, C1orf198, C2CD5, C3orf38, CA2, CA4, CACNA2D1, CADPS, CALCOCO1, CALD1, CALR, CALU, CAMK1, CAMK1D, CAMK2A, CAMK2B, CAMK2G, CAMK4, CAMKK2, CAMSAP2, CAMSAP3, CAMTA1, CAND1, CAND2, CANX, CAP1, CAP2, CAPN1, CAPRIN1, CAPZA1, CAPZA2, CARD6, CARNS1, CASK, CASKIN1, CASKIN2, CAT, CAV1, CAVIN1, CAVIN2, CBFB, CBR1, CBX1, CBX3, CBX4, CBX5, CBX6, CCAR1, CCAR2, CCDC177, CCDC6, CCDC88A, CCDC9, CCNT2, CCP110, CCT2, CCT3, CCT4, CCT7, CCT8, CD2BP2, CD59, CD81, CDC27, CDC40, CDC42BPA, CDC42BPB, CDC42EP1, CDC42EP4, CDC5L, CDH2, CDH5, CDK11B, CDK14, CDK18, CDK5, CDK5RAP2, CDK5RAP3, CDK9, CDKL5, CDKN2AIP, CEBPZ, CELF1, CELF2, CENPB, CENPC, CEP170, CEP170B, CEP250, CERT1, CETN2, CFL1, CGNL1, CHAMP1, CHCHD2, CHCHD3, CHCHD6, CHD1L, CHD2, CHD3, CHD4, CHD6, CHD8, CHERP, CHFR, CHLSN, CHMP4B, CHMP6, CHN2, CHTOP, CIRBP, CIT, CKAP4, CKAP5, CKB, CKMT1A, CLASP1, CLASP2, CLDN11, CLIC4, CLIP2, CLMN, CLNS1A, CLPB, CLPX, CLTA, CLTC, CLU, CMAS, CMPK1, CMPK2, CNDP2, CNKSR2, CNN1, CNN3, CNNM1, CNOT12, CNP, CNPY2, CNPY3, CNRIP1, CNTN1, CNTNAP1, CNTNAP4, COASY, COBLL1, COIL, COL12A1, COL14A1, COL15A1, COL18A1, COL1A1, COL1A2, COL4A1, COL4A2, COL4A6, COL6A1, COL6A3, COPA, COPB1, COPB2, COPG1, COPS2, COPS7A, COQ8A, CORO1B, CORO7-PAM16, COX6B1, CPEB4, CPNE6, CPSF1, CPSF6, CPSF7, CRABP1, CREB1, CRIP2, CRKL, CRMP1, CRNKL1, CROCC, CRTAC1, CRYAB, CRYM, CSDE1, CSE1L, CSK, CSNK1A1, CSNK2A1, CSRP1, CTNNA1, CTNNA2, CTNNB1, CTNND1, CTNND2, CTPS1, CTR9, CTSD, CTTN, CWC22, CWF19L2, CYB5R3, CYFIP2, CYLD, CYP46A1, CYP51A1, CYRIA, CYTH3, DAAM2, DAB2IP, DARS1, DBN1, DBNL, DCAF1, DCAF7, DCLK1, DCLK2, DCN, DCTN1, DCTN4, DCUN1D5, DDB1, DDX1, DDX10, DDX17, DDX18, DDX19A, DDX21, DDX23, DDX24, DDX27, DDX31, DDX39B, DDX3X, DDX3Y, DDX41, DDX42, DDX46, DDX47, DDX5, DDX50, DDX51, DDX6, DEK, DEPTOR, DGKH, DGKI, DGKZ, DHX15, DHX16, DHX30, DHX36, DHX38, DHX9, DIRAS1, DIRAS2, DIS3, DKC1, DKK3, DLC1, DLG2, DLG4, DLGAP1, DLGAP2, DLGAP3, DLST, DMAP1, DMD, DMTN, DMWD, DMXL2, DNAJA1, DNAJA2, DNAJA3, DNAJA4, DNAJB1, DNAJB11, DNAJB12, DNAJB2, DNAJB4, DNAJB6, DNAJC10, DNAJC6, DNAJC7, DNAJC9, DNMT1, DNPEP, DNTTIP2, DOC2A, DOCK4, DOCK6, DOCK9, DPF2, DPYSL2, DPYSL3, DPYSL4, DPYSL5, DRG2, DROSHA, DSP, DST, DSTN, DTNA, DUS3L, DYNC1H1, DYNC1I1, DYNC1I2, DYNC1LI1, DYNC1LI2, DYRK1A, EBNA1BP2, ECHDC1, EDC4, EDIL3, EEA1, EED, EEF1A2, EEF2, EFEMP1, EFTUD2, EGFL8, EHD1, EHD2, EHD3, EHD4, EHMT1, EHMT2, EIF1AY, EIF2A, EIF2AK2, EIF2B4, EIF2S1, EIF3C, EIF3I, EIF4A1, EIF4A2, EIF4A3, EIF4E, EIF4G1, EIF4H, EIF6, EIPR1, ELAVL1, ELAVL2, ELAVL3, ELF2, ELMO1, ELMO2, ELN, ELOC, EMC2, EMD, EMILIN1, EMSY, ENDOD1, ENGASE, ENO1, ENO2, ENOX1, ENPP6, EP400, EPB41L2, EPB42, EPDR1, EPM2AIP1, EPRS1, EPS15L1, EPS8, ERC1, ERC2, ERCC2, ERCC4, ERICH1, ERLIN1, ERLIN2, ERMN, ESAM, ESF1, ESS2, ESYT1, ESYT2, ETNPPL, EWSR1, EXD2, EXOC1, EXOC3, EXOC5, EXOC7, EXOC8, FAF2, FAM120A, FAM120B, FAM120C, FAM221A, FAM50A, FARP1, FASN, FBH1, FBL, FBLL1, FBN1, FBXL16, FBXO2, FBXO3, FBXO38, FECH, FEN1, FERMT2, FEZ1, FGA, FGD4, FGG, FHL1, FHL2, FIP1L1, FKBP15, FKBP2, FKBP4, FKBP5, FKBP8, FLII, FLNA, FLNB, FLNC, FLOT1, FLT1, FMNL2, FMNL3, FN1, FN3K, FNDC3A, FOXK1, FOXK2, FOXO1, FRY, FSCN1, FSD1L, FTH1, FTL, FTSJ3, FUBP1, FUBP3, FUS, FXR1, FXR2, FYTTD1, G3BP1, G3BP2, G6PD, GABPA, GABRB2, GAD1, GAD2, GAK, GALK1, GAP43, GAPDH, GAPVD1, GART, GATAD2B, GATD3, GBE1, GCC1, GCLM, GCN1, GDAP1, GDI1, GEMIN5, GET4, GFAP, GGH, GIMAP1-GIMAP5, GIMAP4, GIMAP7, GIMAP8, GIPC1, GIT1, GIT2, GJA1, GLIPR2, GLRX5, GLS, GLUD1, GLYR1, GNA11, GNA13, GNAI1, GNAI2, GNAI3, GNAL, GNAO1, GNAQ, GNAS, GNAZ, GNB1, GNB2, GNB5, GNL1, GNL2, GNL3, GNL3L, GOLGA2, GOLGA4, GOLGB1, GPATCH2, GPATCH8, GPKOW, GPM6A, GPNMB, GPX1, GPX4, GRHPR, GRIA1, GRIA2, GRIPAP1, GRM3, GRM5, GSK3B, GSR, GSTK1, GSTM3, GTF2H1, GTF2I, GTF3C1, GTF3C2, GTF3C3, GTF3C4, GTF3C5, GTPBP1, GTPBP4, GUCY1A2, GUCY1B1, GYS1, H1-10, H1-5, H2AC21, H2AZ2, H2BC15, H3-3B, H4C1, HACD3, HADHA, HADHB, HAPLN2, HAT1, HBS1L, HCFC1, HCFC2, HDAC11, HDAC2, HDGFL3, HDLBP, HEATR1, HERC4, HGS, HIP1R, HK1, HLTF, HMBOX1, HMCES, HMGA1, HMGB1, HMGN1, HMGN3, HMOX2, HNRNPA0, HNRNPA1, HNRNPA2B1, HNRNPA3, HNRNPAB, HNRNPC, HNRNPD, HNRNPDL, HNRNPF, HNRNPH1, HNRNPH2, HNRNPH3, HNRNPL, HNRNPLL, HNRNPM, HNRNPU, HNRNPUL1, HNRNPUL2, HOOK3, HP, HP1BP3, HPCA, HPF1, HSD17B10, HSF1, HSP90AA1, HSP90AB1, HSP90B1, HSPA12B, HSPA1B, HSPA2, HSPA4, HSPA4L, HSPA5, HSPA8, HSPA9, HSPB1, HSPD1, HSPG2, HSPH1, HTATSF1, HTRA1, HUWE1, HYCC2, HYOU1, IARS2, ICA1, IDH2, IDH3A, IDH3B, IDH3G, IFI16, IFIT1, IFIT3, IFIT5, IGBP1, IK, IKBKG, ILF2, ILF3, ILK, IMPACT, IMPDH2, INA, INF2, INO80, INSR, INTS1, INTS3, IPO7, IPO9, IQGAP1, IQSEC1, IRF2BP1, IRF9, ISY1, ITCH, ITGA6, ITIH5, ITPR1, ITPRID2, ITSN2, IVD, IWS1, JAK1, JCAD, JMJD6, JMY, KANK2, KANK3, KANSL1, KARS1, KAT7, KAT8, KATNB1, KBTBD11, KCTD12, KCTD18, KDM1A, KDM3B, KDM4B, KDM5B, KDM5C, KHDRBS1, KHDRBS3, KHSRP, KIAA0513, KIF13B, KIF1A, KIF21A, KIF2A, KIF3A, KIF3B, KIF5B, KIF5C, KIFAP3, KLC1, KLC2, KLC4, KLHL22, KMT2A, KPNA1, KPNA3, KPNA4, KPNA6, KPNB1, KRI1, KTN1, KYAT3, LAMA1, LAMA2, LAMA3, LAMA4, LAMA5, LAMB1, LAMB2, LAMC1, LAMC3, LANCL2, LARP1, LARP6, LARP7, LARS1, LARS2, LAS1L, LASP1, LDHB, LEMD2, LEMD3, LENG8, LEO1, LGALS1, LGALS3BP, LGALS9, LGI3, LGR5, LIG3, LIMA1, LIMCH1, LIMS1, LIN7A, LIPE, LLGL1, LMCD1, LMNA, LMNB1, LMNB2, LMNTD2, LMOD1, LONP1, LONRF2, LPP, LRATD1, LRCH1, LRPPRC, LRRC41, LRRC47, LRRC7, LRSAM1, LRWD1, LSAMP, LSM14B, LSR, LTBP1, LUC7L, LUC7L2, LUC7L3, LUZP1, LZTS1, MACF1, MACROH2A1, MACROH2A2, MAD1L1, MADD, MAG, MAGOH, MAK16, MAOB, MAP1A, MAP1B, MAP2, MAP2K1, MAP2K2, MAP2K4, MAP3K20, MAP4, MAP4K4, MAP6, MAP7D1, MAPK10, MAPK8IP3, MAPRE1, MAPRE2, MARCKS, MARK2, MAST3, MAT2A, MATN2, MATR3, MBD1, MBD2, MCAM, MCCC1, MCCC2, MCF2L, MCM3, MCM7, MCRS1, MDH1, MDH2, MDN1, MECP2, MED16, MEF2C, MELTF, METTL16, MFAP1, MFF, MFN2, MGA, MGMT, MGST3, MIA3, MICAL3, MIDEAS, MIF, MINK1, MLF2, MLH1, MMRN2, MNDA, MOCS3, MOG, MOGS, MORC2, MORC3, MORF4L1, MPHOSPH10, MPHOSPH8, MPP1, MPRIP, MRE11, MRPL1, MRPS22, MRTFB, MRTO4, MSH2, MSH3, MSH6, MSI2, MSL1, MSN, MTA1, MTA2, MTCL3, MTDH, MTHFD1, MTIF2, MTMR10, MTMR2, MTMR6, MTREX, MVP, MX1, MYADM, MYBBP1A, MYCBP2, MYH10, MYH14, MYH9, MYL12A, MYL6, MYL9, MYLK, MYO18A, MYO1B, MYO1C, MYO1D, MYO1E, MYO5A, MYO6, NAB1, NACA, NACC1, NACC2, NAMPT, NAP1L1, NAPA, NAPB, NAPG, NAT10, NBAS, NBEA, NBN, NCBP1, NCBP3, NCDN, NCK2, NCKIPSD, NCOA2, NCOA7, NCOR1, NCOR2, NDUFA10, NDUFA12, NDUFA9, NDUFB10, NDUFS1, NDUFS2, NDUFS3, NDUFS7, NDUFS8, NDUFV1, NEBL, NECAB1, NEDD4L, NEFH, NEFL, NEFM, NEGR1, NEIL2, NEK9, NELFA, NELFCD, NELFE, NES, NF1, NFIA, NFIX, NFS1, NFXL1, NGDN, NGEF, NHERF2, NHP2, NID1, NID2, NIFK, NIN, NIPBL, NKAP, NKRF, NMRAL1, NOC2L, NOC3L, NOL10, NOL11, NOL4L, NOL6, NOL9, NONO, NOP14, NOP16, NOP2, NOP56, NOP58, NOP9, NOS3, NOSIP, NOSTRIN, NOVA1, NOVA2, NPLOC4, NPM1, NR2C2, NR3C1, NRDE2, NSA2, NSD3, NSF, NSFL1C, NSUN2, NTM, NTPCR, NUAK1, NUB1, NUBPL, NUCKS1, NUCLEOLIN, NUDCD2, NUDT5, NUMA1, NUMBL, NUP133, NUP153, NUP155, NUP205, NUP210, NUP214, NUP50, NUP54, NUP88, NUP93, NUP98, NVL, NXF1, OAS2, OAT, OCLN, ODF2, ODR4, OGDH, OGFR, OGT, OLA1, OPA1, OPALIN, OPCML, OPTN, ORC2, ORC3, OSBPL8, OTUB1, OXCT1, OXR1, OXSR1, PA2G4, PABPC1, PABPN1, PACS1, PACSIN1, PADI2, PAF1, PAFAH1B1, PAK1, PALD1, PALM, PALM2AKAP2, PALMD, PANK2, PANK4, PAPLN, PAPSS2, PARN, PARP1, PARVA, PARVB, PATZ1, PAXBP1, PBRM1, PBX1, PC, PCBP1, PCBP2, PCBP4, PCDH1, PCIF1, PCLO, PCM1, PCNT, PCSK1N, PCYT1A, PDCD11, PDCD4, PDCD6IP, PDE10A, PDE1B, PDE2A, PDE8B, PDHA1, PDIA3, PDK3, PDLIM2, PDLIM5, PDLIM7, PDPK1, PDS5A, PDS5B, PDXK, PEBP1, PELP1, PES1, PEX5, PEX5L, PFDN2, PFKFB2, PFKFB3, PFKL, PFKM, PFKP, PFN2, PGAM1, PGBD5, PGRMC1, PHACTR1, PHC2, PHC3, PHF10, PHF2, PHF21A, PHF6, PHF8, PHGDH, PHIP, PHLDB1, PHLDB2, PHRF1, PHYHIP, PHYHIPL, PI4KA, PIAS1, PICALM, PIK3C3, PIK3R1, PIN1, PIP4K2A, PIP4K2B, PIP5K1C, PITHD1, PITPNM2, PKM, PKN1, PKP4, PLA2G6, PLAA, PLAT, PLCD3, PLEKHA1, PLLP, PLP1, PLRG1, PML, PMVK, PNN, PNPLA6, PNPT1, POGZ, POLDIP2, POLDIP3, POLL, POLR1A, POLR1B, POLR1C, POLR1F, POLR2A, POLR2B, POLR2C, POLR2H, PON2, POR, PPAN, PPFIA1, PPFIA2, PPFIA3, PPFIBP1, PPIA, PPIB, PPIG, PPIL2, PPIL4, PPM1G, PPP1CB, PPP1R12A, PPP1R12C, PPP1R16B, PPP1R1B, PPP1R7, PPP1R9A, PPP1R9B, PPP2R1A, PPP2R2A, PPP2R5B, PPP2R5D, PPP2R5E, PPP3CA, PPP4R3A, PPP6C, PPP6R3, PPT1, PRCC, PRDM10, PRDX1, PREB, PRELP, PRICKLE2, PRKAA1, PRKACB, PRKAG1, PRKAR1A, PRKAR2B, PRKCA, PRKCB, PRKCD, PRKCE, PRKCG, PRKCH, PRKDC, PRKG1, PRKRA, PRNP, PROX1, PRP4K, PRPF31, PRPF38A, PRPF39, PRPF4, PRPF40A, PRPF6, PRPF8, PRRT3, PRUNE2, PSD3, PSIP1, PSMA5, PSMA7, PSMC1, PSMC2, PSMC3, PSMC5, PSMC6, PSMD1, PSMD11, PSMD12, PSMD13, PSMD2, PSMD3, PSMD4, PSMD5, PSMD6, PSMD7, PSPC1, PTBP1, PTBP2, PTBP3, PTEN, PTGDS, PTGES3, PTK2, PTK2B, PTPN1, PTPN23, PTPN5, PTPN6, PUF60, PUM3, PURA, PURB, PWP2, PXN, PYGB, PYGM, QDPR, QKI, QRICH1, RAB10, RAB11FIP2, RAB11FIP5, RAB12, RAB1B, RAB28, RAB30, RAB33A, RAB35, RAB3A, RAB3B, RAB3C, RAB3GAP1, RAB3GAP2, RAB5C, RAB6A, RAB7A, RABGAP1, RABL6, RAC1, RAD21, RAD23B, RAD50, RAI1, RAI14, RALA, RALGAPA1, RALY, RAN, RANBP1, RANBP2, RANBP9, RANGAP1, RAP1A, RAP1B, RAP1GAP, RAP1GDS1, RAP2A, RAPH1, RARS1, RASAL2, RASGRF2, RASGRP2, RASIP1, RAVER1, RB1, RBBP6, RBBP7, RBFOX2, RBFOX3, RBM10, RBM12B, RBM14, RBM15, RBM15B, RBM17, RBM19, RBM22, RBM25, RBM26, RBM28, RBM33, RBM34, RBM39, RBM4B, RBM5, RBM8A, RBMX, RCAN1, RCC1, RCL1, RCN2, RCOR1, RDH14, RDX, RECQL, RECQL5, RELA, RELCH, RER1, RFC1, RFC2, RFC3, RFC4, RFC5, RGS14, RGS7, RHEB, RHOB, RHOG, RHOT1, RHOT2, RIF1, RIGI, RIMS1, RING1, RIOX1, RMDN3, RNF114, RNF170, RNF20, RNF220, RNF40, RNH1, RNPS1, ROCK1, RPA1, RPA2, RPF1, RPF2, RPH3A, RPL10, RPL10A, RPL12, RPL13, RPL13A, RPL14, RPL15, RPL17, RPL18, RPL18A, RPL21, RPL22, RPL23, RPL23A, RPL24, RPL27, RPL27A, RPL3, RPL30, RPL31, RPL32, RPL36, RPL4, RPL5, RPL6, RPL7, RPL7A, RPL9, RPLP0, RPN1, RPN2, RPP38, RPRD1A, RPRD1B, RPRD2, RPS11, RPS14, RPS16, RPS17, RPS18, RPS19, RPS19BP1, RPS2, RPS20, RPS24, RPS25, RPS26, RPS27A, RPS3, RPS3A, RPS4X, RPS6, RPS6KA2, RPS6KA5, RPS7, RPS8, RPS9, RPSA, RPTOR, RRAGC, RRAS, RRAS2, RRBP1, RRP1, RRP12, RRP1B, RRP7A, RRP8, RRP9, RRS1, RSF1, RSL1D1, RSRC2, RTCB, RTF1, RTF2, RTN1, RTN3, RUFY3, RUVBL1, RUVBL2, S100A8, SACM1L, SACS, SAE1, SAFB, SAMD1, SAMHD1, SAMM50, SAP18, SAP30BP, SAR1A, SARS2, SART1, SART3, SASH1, SBF1, SBF2, SBNO1, SBSPON, SCAF1, SCAF11, SCAF4, SCAI, SCN2A, SDCBP, SDHB, SDSL, SEC13, SEC22B, SEC23A, SEC24B, SEC24C, SEC31A, SECISBP2L, SEL1L, SELENOO, SENP3, SENP5, SERBP1, SERPINH1, SESN3, SET, SETD1A, SETX, SF1, SF3A1, SF3A3, SF3B1, SF3B2, SF3B3, SF3B4, SFPQ, SGTB, SH3GL1, SH3GL2, SH3GLB1, SH3GLB2, SH3KBP1, SH3PXD2A, SHANK3, SHROOM1, SHROOM2, SHROOM4, SHTN1, SIAE, SIK3, SIN3A, SIN3B, SIPA1L1, SIRT2, SIRT5, SKI, SKIC3, SKIC8, SKP1, SLC12A2, SLC12A4, SLC12A5, SLC12A7, SLC1A2, SLC25A11, SLC25A12, SLC25A22, SLC25A3, SLC25A5, SLC25A6, SLC27A1, SLC2A1, SLC30A9, SLC3A2, SLC44A1, SLC4A1, SLFN5, SLK, SLMAP, SLU7, SMAD2, SMARCA1, SMARCA2, SMARCA4, SMARCA5, SMARCAL1, SMARCB1, SMARCC2, SMARCD1, SMARCD3, SMARCE1, SMC1A, SMC3, SMC6, SMCHD1, SMTN, SMU1, SNAP25, SNAP91, SND1, SNPH, SNRNP200, SNRNP40, SNRNP70, SNRPA1, SNRPD2, SNRPF, SNRPN, SNTA1, SNTB1, SNU13, SNX1, SNX17, SNX18, SNX27, SNX3, SNX4, SNX9, SON, SORBS1, SORBS2, SORBS3, SORT1, SOX10, SP100, SP110, SP2, SPART, SPATS2L, SPEN, SPTB, SPTBN1, SPTBN2, SPTBN4, SQOR, SQSTM1, SRBD1, SRC, SRCAP, SRCIN1, SRGAP2, SRGAP3, SRP14, SRP54, SRP68, SRP9, SRPK2, SRPRB, SRRM1, SRRM2, SRRT, SRSF1, SRSF10, SRSF3, SRSF4, SRSF5, SRSF6, SRSF7, SRSF9, SSB, SSBP1, SSRP1, SSU72, ST13, ST18, STAG1, STAG2, STAM, STAT1, STAT3, STAT5B, STAT6, STK3, STK39, STOM, STRAP, STRN, STRN3, STUB1, STX12, STX1A, STX1B, STX5, STXBP1, SUB1, SUCLA2, SUCLG1, SUCLG2, SUDS3, SUGP1, SUGP2, SUGT1, SULT1A1, SUMF2, SUN1, SUN2, SUPT16H, SUPT5H, SUPT6H, SV2A, SVIL, SYK, SYMPK, SYN1, SYN2, SYN3, SYNCRIP, SYNE1, SYNE2, SYNE3, SYNGAP1, SYNJ1, SYNM, SYNPO, SYNPO2, SYT1, SYT12, SYT7, TACC1, TAF15, TAF6L, TAGLN, TAGLN2, TAGLN3, TANC2, TAOK1, TAOK2, TARDBP, TASOR, TASOR2, TBC1D15, TBC1D17, TBC1D4, TBC1D9B, TBCB, TBCD, TBK1, TBL1XR1, TBL2, TBL3, TBP, TCERG1, TCP1, TECR, TERF2, TERF2IP, TEX10, TFAM, TFCP2, TFG, TFIP11, TGFB1I1, TGFBI, TGM2, THAP4, THNSL1, THOC2, THOC6, THRAP3, THY1, TIAL1, TIMP3, TINAGL1, TJP1, TJP2, TKT, TLN1, TLN2, TMCC3, TMED8, TMEM43, TMOD2, TMOD3, TMPO, TMX1, TNPO1, TNPO2, TNPO3, TNR, TNS2, TNXB, TOLLIP, TOM1, TOMM70, TOP1, TOP2B, TP53BP1, TP53RK, TPD52L1, TPI1, TPM1, TPM4, TPP1, TPPP, TPR, TRA2A, TRA2B, TRAP1, TRAPPC10, TRIM2, TRIM25, TRIM27, TRIM28, TRIM3, TRIM33, TRIM46, TRIO, TRIOBP, TRIP11, TRIP12, TRMT1L, TRMT2A, TSC22D1, TSFM, TSG101, TSLIG3A, TSLIG3B, TTLL12, TUBA1C, TUBA4A, TUBA8, TUBB, TUBB2A, TUBB3, TUBB4A, TUBB6, TUBB8, TUFM, TXNRD2, U2AF1, U2AF2, U2SURP, UACA, UBA1, UBA2, UBA5, UBA6, UBA7, UBAP2L, UBE3C, UBQLN2, UBR3, UBR4, UBR5, UBR7, UBTF, UBXN6, UCHL1, UCHL5, UFL1, UHRF2, UNC13A, UNK, UPF1, UQCRB, UQCRC1, UQCRC2, UQCRFS1, USF1, USO1, USP10, USP11, USP34, USP39, USP46, USP47, USP48, USP5, USP54, USP9X, UTP14A, UTP15, UTP18, UTP20, UTP3, UTP4, UTP6, UTRN, VAPB, VARS1, VAT1, VCAN, VCL, VCP, VCPIP1, VDAC1, VDAC2, VPS11, VPS26A, VPS33B, VPS35, VPS39, VPS4A, VPS4B, VPS50, VPS51, VPS52, VPS53, VSNL1, VWA1, VWA7, VWA8, VWF, WAPL, WASF2, WDR1, WDR12, WDR18, WDR26, WDR3, WDR36, WDR37, WDR43, WDR44, WDR46, WDR47, WDR48, WDR5, WDR7, WDR74, WDR77, WDR82, WIPI2, WNK1, WRNIP1, XAB2, XIAP, XPC, XPO1, XRCC1, XRCC5, XRCC6, XRN1, XRN2, YAP1, YARS2, YBX1, YEATS2, YJU2, YLPM1, YPEL5, YTHDC1, YTHDF2, YWHAB, YWHAE, YWHAG, YWHAH, YWHAQ, YWHAZ, YY1, ZBTB20, ZBTB40, ZBTB47, ZC3H11A, ZC3H14, ZC3H18, ZC3HAV1, ZEB2, ZFR, ZFYVE1, ZGPAT, ZHX2, ZKSCAN1, ZMAT2, ZMYM2, ZMYM3, ZMYM4, ZMYND11, ZMYND8, ZNF148, ZNF24, ZNF276, ZNF281, ZNF318, ZNF326, ZNF384, ZNF407, ZNF512, ZNF532, ZNF536, ZNF592, ZNF638, ZNF687, ZNF800, ZSCAN18, ZW10

Column: sj-xlsx-4-jcb-10.1177_0271678X211004307.xlsx-identified_ECMinteracting_Fig4-gene
Caption: sj-xlsx-4-jcb-10.1177_0271678X211004307 - Supplemental material for Global proteomic analysis of extracellular matrix in mouse and human brain highlights relevance to cerebrovascular disease  Click here for additional data file
Genes (11): BCAM, C1orf198, CDH5, FLT1, GGH, GRM5, LSR, OCLN, PARVB, PTGDS, SELENOO

Column: sj-xlsx-4-jcb-10.1177_0271678X211004307.xlsx-disease_Fig5A-gene
Genes (17): ABO, APOE, CAMK2D, COL4A1, COL4A2, DYRK1A, EDNRA, F11, FGA, FURIN, LPA, MAPT, MMP12, NOS3, SYK, VCAN, ZAN

Column: sj-xlsx-3-jcb-10.1177_0271678X211004307.xlsx-proteins-Top_50_ECM-enriched_identified_proteins
Caption: sj-xlsx-3-jcb-10.1177_0271678X211004307 - Supplemental material for Global proteomic analysis of extracellular matrix in mouse and human brain highlights relevance to cerebrovascular disease  Click here for additional data file
Genes (333): ABCF1, ABR, ACBD3, ADAP1, ADIRF, ADNP, AFAP1L2, AGFG1, ANK3, ANKS1B, APBB1, ARFGAP2, ARFGEF3, ARHGAP27, ARHGAP29, ARHGAP39, ARHGAP44, ARHGEF12, ARHGEF17, ARHGEF9, ARID4A, ARID4B, ARID5B, ARL6IP4, ARMC6, ASNS, BACC1, BAG6, BANF1, BBX, BCAM, BCAR1, BCL11B, BCR, BIVM-ERCC5, BRD7, BSN, C1orf198, CAMK2B, CAMK2G, CAMKK2, CAMSAP2, CAND2, CARD6, CASKIN2, CBX6, CCDC177, CCDC9, CDC42BPA, CDC42BPB, CDC42EP1, CDC42EP4, CDH5, CDK14, CEP170, CEP170B, CHD1L, CHD8, CLIP2, CMAS, CNKSR2, COQ8A, CORO7-PAM16, CRIP2, CSDE1, CSK, CTNNA1, CTNND1, CTTN, CWF19L2, CYTH3, DAAM2, DAB2IP, DCLK2, DCUN1D5, DEK, DGKI, DIRAS1, DLC1, DLGAP1, DLGAP2, DLGAP3, DMAP1, DMD, DNAJC9, DNMT1, DSP, DSTN, DUS3L, EHD4, EIF1AY, EMSY, ENOX1, ERC2, ERICH1, ESF1, ESS2, FAM120B, FAM50A, FARP1, FBXO38, FIP1L1, FKBP15, FLNC, FLT1, FMNL3, FOXK1, FOXK2, FUBP3, G3BP1, GALK1, GAPVD1, GBE1, GCC1, GGH, GIMAP4, GIMAP7, GIPC1, GNL1, GOLGB1, GRIA1, GRIPAP1, GRM5, GTF2I, GTPBP1, H3-3B, HBS1L, HDGFL3, HDLBP, HMGN1, HMGN3, HNRNPLL, HNRNPUL2, ILK, INTS1, IRF2BP1, ITPRID2, ITSN2, JAK1, JCAD, KANK3, KCTD18, KDM4B, KDM5B, KDM5C, KHDRBS1, KHDRBS3, KPNA6, LARP7, LASP1, LGR5, LMNTD2, LPP, LRATD1, LRCH1, LRRC41, LRRC7, LSR, LUZP1, MAP3K20, MAP4K4, MAP7D1, MCF2L, MELTF, METTL16, MGA, MIDEAS, MLF2, MOCS3, MORC2, MPRIP, MRTFB, MSL1, MTMR6, MYL9, NAB1, NBAS, NEBL, NECAB1, NKAP, NMRAL1, NOVA2, NRDE2, NSD3, NTPCR, NUB1, OCLN, OGFR, OPTN, OSBPL8, PACS1, PALM2AKAP2, PAPSS2, PARVB, PATZ1, PCLO, PEX5, PFKFB3, PGBD5, PHACTR1, PHC3, PHF21A, PHIP, PHLDB2, PHRF1, PIK3R1, PITPNM2, PLCD3, PMVK, POLL, PPFIA1, PPFIA2, PPFIA3, PPFIBP1, PPIL2, PPIL4, PPP1R12A, PPP1R12C, PPP4R3A, PRICKLE2, PTBP3, PTEN, PTGDS, RAB11FIP2, RAB28, RAB33A, RAB3GAP2, RALY, RANBP1, RASGRF2, RASIP1, RAVER1, RBFOX3, RBM12B, RBM15B, RBM33, RBM4B, RCOR1, RHEB, RIGI, RIOX1, RPS6KA5, RRP7A, RSRC2, SAFB, SAMD1, SAMHD1, SASH1, SBF2, SBNO1, SCAF1, SECISBP2L, SELENOO, SENP5, SHANK3, SHROOM1, SIPA1L1, SMARCA1, SMARCAL1, SNX9, SORBS1, SORBS3, SOX10, SP110, SP2, SPEN, SRBD1, SRCIN1, SRGAP2, SSU72, ST18, STAT6, STK3, STRN3, SYK, SYNM, SYNPO, SYNPO2, TAGLN, TAGLN2, TANC2, TASOR, TASOR2, TBK1, TFCP2, TFG, THAP4, THNSL1, TJP1, TJP2, TNS2, TP53RK, TRIM46, TTLL12, TUBB2A, TUBB6, UBA7, UBAP2L, UBR3, USP11, USP34, USP54, UTP4, UTRN, VCPIP1, WAPL, WIPI2, WNK1, YEATS2, YJU2, YPEL5, ZBTB40, ZBTB47, ZC3H11A, ZC3HAV1, ZGPAT, ZMYM4, ZMYND11, ZNF148, ZNF24, ZNF276, ZNF281, ZNF318, ZNF384, ZNF407, ZNF512, ZNF532, ZNF536, ZNF592, ZNF638, ZNF687, ZNF800, ZSCAN18

Column: sj-xlsx-5-jcb-10.1177_0271678X211004307.xlsx-Stroke_genes-Genes_Relevant_to_Ischemic_stroke
Caption: sj-xlsx-5-jcb-10.1177_0271678X211004307 - Supplemental material for Global proteomic analysis of extracellular matrix in mouse and human brain highlights relevance to cerebrovascular disease  Click here for additional data file
Genes (95): ABO, ACAD10, ACOT4, ACOT6, ACP2, ALDH2, ANK2, ATXN2, BRAP, CASP7, CASZ1, CDK6, CDKN2A, CDKN2B, CDKN2C, CHRM4, COL3A1, CREB3L1, CRP, CSTPP1, DDB2, EDEM2, ENPEP, ESD, F11, F2, FAF1, FAM133B, FBN1, FBXO31, FERD3L, FES, FGA, FGB, FGG, FOXF2, FOXQ1, FURIN, GLA, HABP2, HARBI1, HDAC9, HECTD4, ILF3, JPH3, KLKB1, L1TD1, LOX, LRAT, LRCH1, LRP4, MAP1LC3B, MAPKAPK5, MDK, MMP1, MMP12, MMP24, MMP24OS, MMP3, MTAP, NAA25, NOTCH3, NRAP, PACSIN3, PATJ, PDE3A, PHETA1, PITX2, PLEKHS1, PMF1, PMF1-BGLAP, PROCR, PRPF8, QTRT1, RILP, SCARF1, SH2B3, SLC25A44, SLC44A2, SLCO1B1, SLCO1B3, SLCO1B3-SLCO1B7, SLCO1C1, SNCAIP, TBX3, TCF7L2, TMEM116, TSHB, TSPAN2, TWIST1, ZCCHC14, ZFHX3, ZGRF1, ZNF408, ZNF474

Column: sj-xlsx-5-jcb-10.1177_0271678X211004307.xlsx-CSVD_genes-Genes_Relevant_to_Cerebral_Small_Vessel_Disease
Genes (27): APOC1, APOE, APP, ATP1A2, CLCN1, COL4A1, COL4A2, COLGALT1, CST3, CTC1, CYP24A1, DMD, EMX2, FERD3L, GLA, HDAC9, HTRA1, NECTIN2, NOTCH3, PRNP, SHH, SIX3, STN1, TMEM107, TOMM40, TREX1, TWIST1

Column: sj-xlsx-5-jcb-10.1177_0271678X211004307.xlsx-AD_genes-Genes_Relevant_to_Alzheimer_s_Disease
Genes (423): ABCA1, ABCA7, ACBD4, ACCS, ACCSL, ACE, ACKR2, ADAM10, ADAMTS1, ADAMTS14, ADAMTS4, ADAMTS5, ADGRD1, ADH1C, ALDH1A2, ALKBH3, ALPK2, ANGPTL6, ANKMY2, ANKRD31, ANKRD55, ANO3, ANTXR2, ANXA9, APH1B, API5, APOB, APOC1, APOC2, APOC4, APOE, APP, ARAP2, ARHGAP12, ARHGAP45, ASAP2, ATG16L1, ATP13A2, ATP8B1, AURKA, B4GALT3, BCAM, BCAS3, BCHE, BCKDK, BCL3, BEND7, BET1L, BHLHE40, BIN1, BZW2, C10orf67, C11orf96, C6orf163, CA12, CALM2, CASS4, CCDC116, CCDC83, CCDC90B, CCHCR1, CCNE2, CCR1, CCR2, CCR3, CCR5, CCRL2, CD2AP, CD33, CD40, CD46, CD93, CDC42BPB, CDC42EP3, CDH13, CDK10, CDR2L, CELF1, CEP44, CFAP206, CHRNA2, CLASRP, CLMN, CLNK, CLPTM1, CLU, CNN2, CNTNAP2, CNTNAP5, COBL, CPM, CR1, CR1L, CR2, CRADD, CRY2, CSF1R, CSF2RB, CST1, CST11, CST2, CST3, CST4, CST5, CST8, CST9, CST9L, CSTF1, CSTL1, CYB561, CYP27C1, CYP2C19, CYP8B1, CYYR1, DBN1, DCAF7, DEDD, DGKH, DIP2C, DLEU7, DLG2, DNALI1, DOCK6, DOHH, DPP10, DSG2, ECHDC3, EDAR, EED, EHBP1L1, EPC1, EPHA1, EPHX2, ERCC4, ESR1, ETS1, EXT2, FAS, FAT4, FBXL19, FBXL7, FBXO40, FECH, FERMT2, FKBP7, FLG, FOXO3, FREY1, FRMD4A, FRMD6, G6PC2, GAB2, GCNT4, GGTLC1, GHR, GJB7, GLIS3, GLT1D1, GMNC, GNGT2, GNL2, GPR151, GPRC5B, GRIK3, GRIN2B, GRIN3B, GRN, GRXCR2, GTF2E2, HAND1, HBEGF, HERC2, HFE, HGF, HIKESHI, HLA-DQA1, HLA-DQA2, HLA-DRB1, HLA-DRB5, HLA-E, HNF4G, HNRNPA3, HPGD, HS3ST1, HSD17B12, ICAM4, IKZF2, IKZF3, IL6R, IMPG1, INPP5D, INTS8, IQCK, ITGA1, JCAD, KAT8, KCNIP1, KCTD2, KCTD21, KIF5B, KNOP1, KRABD1, LACTB, LAIR1, LARGE2, LARS1, LILRA4, LILRA5, LILRB2, LIPA, LIPC, LIPG, LPIN2, LRATD2, LRP1B, LRP2, LRRC32, LRRTM1, LTF, MADD, MAF, MALT1, MAN2A1, MAP3K1, MAPK1, MAPK8IP1, MAPT, MC1R, MCTP2, MEAF6, MIMS2, MINDY2, MIPEP, MLPH, MMP1, MMP3, MMRN1, MRC1, MROH2A, MRPL58, MS4A2, MS4A3, MS4A4A, MS4A4E, MS4A6A, MS4A6E, MT-ND1, MT-ND2, MTAP, MTHFD1L, MTHFR, MTMR4, MTOR, MYO16, NAB1, NALF1, NARS1, NARS2, NCAM2, NCR2, NDUFAF6, NDUFS2, NECTIN2, NEDD4L, NEU2, NFE2L2, NFIC, NGEF, NMS, NOS1AP, NPAS2, NR1H3, NRGN, NUP153, NUP88, NYAP1, ONECUT2, OR4S1, OSBPL6, PARD3, PAX5, PCSK5, PDCL3, PDE3A, PDE4D, PDE7B, PFDN1, PHOSPHO1, PICALM, PILRA, PILRB, PJVK, PLAC8L1, PLEKHF2, PLXNA1, POU4F3, PPM1E, PPOX, PRELID2, PRIM2, PRKG2, PRKRA, PROSER2, PRPF18, PRPSAP2, PRSS36, PRSS53, PRSS8, PSEN1, PSEN2, PSMB8, PSORS1C1, PTK2B, PTPRG, PTPRJ, RAB4B, RABEP1, RALYL, RBM27, RELB, REST, RFX3, RIMBP3C, RIN3, RNASE9, RRAS2, RSPH10B2, RSPO1, RTF2, RYR2, SALL3, SAP30L, SCARA3, SCARB1, SCIMP, SEMA3C, SETD1A, SEZ6L2, SH3RF2, SH3RF3, SHE, SKAP1, SLC10A2, SLC16A9, SLC22A3, SLC24A4, SLC26A3, SLC35C1, SLC39A13, SLC4A7, SLCO1A2, SMIM24, SMIM8, SNIP1, SNRPB, SOCS2, SORL1, SP140, SP7, SPACDR, SPATS2L, SPI1, SPON1, SSTR4, STK11, SUCLG2, SVIL, SYTL2, TAGAP, TANC2, TAS2R41, TAS2R60, TBX2, TBX4, TCF7L2, TCL1A, TDRD10, TECRL, TENT5A, TF, TFEB, TGM6, THBD, TLCD4-RWDD3, TMEM132C, TMEM132D, TMEM259, TMEM44, TMEM50A, TNRC6A, TNXB, TOMM40, TP53INP1, TRIM35, TRIM4, TSPOAP1, TTC17, UBC, UBE2L3, UFC1, UNC5C, USP35, USP6NL, VCP, VKORC1, VPS35L, WNT10A, WWOX, YDJC, ZBTB16, ZBTB40, ZC3H12A, ZCWPW1, ZNF112, ZNF12, ZNF292, ZNF532, ZNF644, ZNF646, ZNF652, ZNF703, ZNF804B, ZYX

Column: sj-xlsx-5-jcb-10.1177_0271678X211004307.xlsx-PD_genes-Genes_Relevant_to_Alzheimer_s_Disease
Genes (291): ABCC4, ACMSD, ACTN1, ADAMTS12, ADAMTS9, ADAMTSL1, ADGB, AHRR, ANK2, ANKS1A, AP3B1, API5, ARG1, ARIH2, ARL17A, ARL17B, ARSB, ATP13A2, ATP8B3, BARD1, BCKDK, BCL11A, BIK, BIN3, BOLA2, BOLA2-SMG1P6, BST1, BTNL2, C2CD4A, C2CD4B, C8orf58, CABLES1, CACNB2, CAMK2D, CAMK4, CCAR2, CCDC62, CD38, CDH2, CEL, CERS6, CETP, CHCHD2, CLEC19A, CNTN1, COL18A1, COL3A1, COL5A2, COLGALT2, CPLX1, CTNND2, CTSB, CXCR4, CYP2C18, DCC, DCSTAMP, DCUN1D1, DDRGK1, DGKQ, DLG2, DMAC2, DMGDH, DNAH1, DNAJC13, DNAJC15, DNAJC6, DOCK4, DPH5, DPP6, EIF4G1, ELMO1, ELOVL2, ELOVL7, EPDR1, ERCC8, ETS1, EYA1, FAM171A1, FAM47E, FAM47E-STBD1, FBXL5, FBXO7, FDFT1, FER, FGF20, FGF5, FGFRL1, FLACC1, FRRS1L, FTMT, FUT8, GAK, GALC, GBA1, GCH1, GDAP1, GHR, GIGYF2, GLUD2, GPNMB, GPR65, GRM8, GTF2E2, H2AC13, H2AC14, H2BC13, H2BC14, H2BC15, H3C10, H4C11, HELQ, HHIP, HIP1R, HLA-DPA1, HLA-DQB1, HLA-DRA, HSD3B7, HTRA2, ICOSLG, IDUA, IFRD1, IGF2BP3, IGSF9B, ILRUN, IP6K2, IRGM, ITGA8, ITIH1, ITIH3, ITPA, ITPKB, KANSL1, KAT8, KCNN3, KLHL7, LAMP3, LHFPL2, LIN28B, LINC02210-CRHR1, LMO4, LOX, LRRC37A, LRRC37A2, LRRK2, LZTS3, MALSU1, MAP4K4, MAPT, MCCC1, MICU3, MMRN1, MSR1, MT-ATP6, MT-ATP8, MT-CO3, MT-ND1, MT-ND3, MT-ND4, MT-ND4L, MT-ND5, MT-ND6, NCKIPSD, NDUFAF2, NEK4, NISCH, NPIPB11, NPIPB12, NRGN, NSF, NT5DC2, NUCKS1, NUP42, OLFM3, OPA3, OR4A15, OR6Q1, OR9Q1, P4HTM, PARK7, PBX1, PBXIP1, PCBP3, PCSK5, PCSK9, PDLIM2, PDZRN4, PINK1, PJA2, PKP2, PLA2G6, PLEKHH1, PLPPR1, PMVK, PODXL, PPFIBP1, PPP2R2B, PRICKLE1, PRKN, PRL, PRSS53, PRSS8, PTPRD, QARS1, RAB29, RAB38, RAB39B, RAD50, RALGDS, RBM38, RBMS1, RBMS3, RGL1, RIT2, RORA, S1PR1, SATB1, SCAMP1, SCARB2, SCN2A, SCN3A, SH3GL2, SIPA1L2, SIX1, SKAP1, SLC17A1, SLC17A4, SLC19A1, SLC25A20, SLC26A1, SLC2A13, SLC41A1, SLX1B, SNCA, SNCAIP, SOCS4, SORBS3, SP7, SPATA19, SRFBP1, STAB1, STBD1, STH, STK39, STX4, SULT1A4, SYT10, SYT17, TBC1D24, TBC1D5, TLCD4-RWDD3, TMEM163, TMEM175, TMEM196, TMEM229B, TMEM230, TNIP1, TNK2, TOX3, TPM1, TRAF3, TSEN15, TSHZ2, UCHL1, UGT2A3, UGT2B10, UGT2B7, UQCC1, USP44, UTS2B, VEGFA, VGLL3, VKORC1, VPS13C, VPS35, WDHD1, WDR12, WDR6, WNT3, WNT9B, YARS2, ZBED11, ZDHHC2, ZFAND3, ZFAT, ZMIZ1, ZNF229, ZNF277, ZNF646, ZNF668, ZNF729, ZNF98
